Paper: PMC5827165
Source: Rummagene, which extracts columns of genes from supplementary tables. Genes are given as human symbols even where the study used another organism, and not in the table's order.

Column: fgene-09-00025.nxml--Gene_ID_location_a
Genes (7): DMD, FGF13, GABRE, ITIH6, SPANXN4, USP26, ZNF157
